Gene lists read by software from the paper's tables and supplementary files (Rummagene). Names were converted to human gene symbols, whatever the organism studied; row order is not kept.

Genes (6): FGF10, VEGFA, SHH, TBX5, EN1, NOS3
Column: v1.xml-Table_III-Heterozygous

Genes (13): TBX3, HIF1A, FGF8, TBX5, GDF5, EN1, SHH, NOS3, VEGFA, WNT7A, SALL4, FGF10, CYP26B1
Column: v1.xml-Table_IVa-Unnamed_0; v1.xml-Table_IVb-Unnamed_0

Genes (12): WNT7A, TBX5, NOS3, SALL4, SHH, EN1, HIF1A, FGF10, VEGFA, TBX3, GREM1, FGF4
Column: v1.xml-Table_V-Unnamed_0

Paper: PMC3448837
